Paper: PMC9933353
Source: Rummagene, which extracts columns of genes from supplementary tables. Genes are given as human symbols even where the study used another organism, and not in the table's order.

Column: WO-26-50128.nxml--Parameters
Caption: a 2-sided T-test for MCF-7 (p = 0.053) as determined by nCounter® analysis (Suppl. **Table 2**)  Gene expression changes in response to LINC0992 up- and down-regulation in MCF-7 and a tamoxifen-adapted cell line MCF-7-TAM-R determined by quantitative reverse transcription polymerase chain reactionMCF-7 LINC00-992 (down)ESR1GPER1UBDZNF462SIM1CEACAM5CEACAM6
Genes (7): UBD, CEACAM5, GPER1, CEACAM6, ESR1, SIM1, ZNF462
